Paper: PMC12344961
Gene lists read by software from the paper's tables and supplementary files (Rummagene). Names were converted to human gene symbols, whatever the organism studied; row order is not kept.

Column: main.nxml-Table_1-Gene
Genes (8): CYP2E1 TAT EPCAM AFP SOX9 KRT19 ALB CDH1
